Paper: PMC12549661
Gene lists read by software from the paper's tables and supplementary files (Rummagene). Names were converted to human gene symbols, whatever the organism studied; row order is not kept.

Column: fimmu-16-1690101.nxml-Table_2-Surface_marker
Genes (6): CD14 CD209 CD40 CD80 CD83 CD86

Column: fimmu-16-1690101.nxml-Table_3-Abbreviation
Genes (11): ANXA2 APOB COL1A1 GAPDH GNB1 HLA-B ITGAM SDCBP SLC26A3 TFRC VIM
